Paper: PMC3446414
Source: Rummagene, which extracts columns of genes from supplementary tables. Genes are given as human symbols even where the study used another organism, and not in the table's order.

Column: ar3761.nxml--Unnamed_0
Genes (5): CD4, CD68, CD8A, CX3CL1, CX3CR1
